Paper: PMC3656736
Gene lists read by software from the paper's tables and supplementary files (Rummagene). Names were converted to human gene symbols, whatever the organism studied; row order is not kept.

Column: supp_g3.113.005975_FileS2.csv--female
Caption: Supporting Information
Genes (4): EXOSC10, EXOSC2, EXOSC8, EXOSC9

Column: supp_g3.113.005975_FileS2.csv--male
Caption: Supporting Information
Genes (4): EXOSC10, EXOSC2, EXOSC6, EXOSC8
